Paper: PMC12153380
Source: Rummagene, which extracts columns of genes from supplementary tables. Genes are given as human symbols even where the study used another organism, and not in the table's order.

Column: NIHMS2085656-supplement-3.xlsx-Sheet1-Table_S6_Full_list_of_TFs_displaying_differential_expression_during_the_time_course_clustered_by_expression_pattern_as_visualized_in_Figure_4C
Genes (655): AFDN, AFF3, AHR, AHRR, ALX3, ARID4A, ARID5B, ARNT2, ARX, ASCL2, ASH1L, ASH2L, ATF1, ATF2, ATF3, ATF4, ATF5, ATF6B, ATOH8, ATRX, ATXN7, BACH2, BARHL1, BATF2, BATF3, BCL11A, BCL6, BHLHE22, BHLHE40, BHLHE41, BMAL1, BMAL2, BMP2, BNC1, BNC2, BOLA3, CAMTA2, CASZ1, CEBPA, CEBPB, CEBPD, CEBPZ, CLOCK, CREB3L1, CREB3L2, CREB5, CRX, CSRNP1, CSRNP3, CTCFL, CUX1, DACH1, DACH2, DBX1, DDIT3, DLX3, DLX5, DMBX1, DMRTA1, DMRTA2, DNAAF9, DNAJC2, DNMT3B, DPF1, DPF3, E2F1, E2F2, E2F8, EBF1, EBF2, EBF3, EBF4, EGR1, EGR3, ELF3, ELF4, ELK4, EMX1, EMX2, ENO1, EOMES, EPAS1, ERG, ESRRA, ESRRB, ESRRG, ETS1, ETV1, ETV3L, ETV4, ETV5, EZH1, FEZF1, FEZF2, FOS, FOSB, FOSL1, FOSL2, FOXA1, FOXA2, FOXA3, FOXB1, FOXB2, FOXC1, FOXC2, FOXD3, FOXE3, FOXG1, FOXH1, FOXI2, FOXI3, FOXJ1, FOXK1, FOXL1, FOXL2, FOXN3, FOXN4, FOXO1, FOXO4, FOXO6, FOXP2, GABPB2, GATAD2B, GBX2, GLI1, GLI3, GLI4, GLIS3, GPRASP3, GRHL2, GRHL3, GSC, GTF3A, HBP1, HES1, HES3, HES4, HES5, HES6, HES7, HESX1, HEY1, HEY2, HEYL, HHEX, HIVEP2, HIVEP3, HLTF, HMBOX1, HMGA1, HMX2, HMX3, HNF4G, HOMEZ, HOPX, HSF2, ID1, ID2, ID3, ID4, IFI16, IKZF2, INSM1, IRF1, IRF3, IRF4, IRF6, IRF8, IRX1, IRX3, IRX4, IRX5, JARID2, JDP2, JUN, JUND, KAT6A, KAT7, KCMF1, KLF16, KLF3, KLF8, KMT2A, KMT2C, KMT2E, LCORL, LEF1, LHX2, LHX5, LHX6, LHX8, LHX9, LMX1A, LMX1B, LRRFIP1, LYAR, MAEL, MAF, MAFA, MAFB, MAFF, MAFG, MAFK, MBD5, MBNL3, MECOM, MECP2, MEF2C, MEIS1, MEIS2, MEIS3, MESP2, MIDEAS, MIER1, MITF, MKX, MLLT3, MLLT6, MLX, MSC, MSX1, MTA3, MXD1, MXD3, MXD4, MXI1, MYB, MYBL2, MYC, MYCL, MYCN, MYT1, MYT1L, MZF1, NANOG, NCOA3, NCOA7, NEUROD4, NEUROG2, NFATC4, NFE2, NFE2L1, NFE2L2, NFE2L3, NFIB, NFKB1, NFKB2, NFKBIB, NFKBIE, NFKBIZ, NFX1, NFXL1, NHLH1, NHLH2, NKX1-2, NKX2-8, NKX3-1, NKX3-2, NKX6-1, NOC3L, NOC4L, NPAS3, NR1D2, NR2C1, NR2F1, NR2F2, NR2F6, NR3C1, NR4A1, NR4A3, NR5A1, NR5A2, NR6A1, OLIG1, OLIG2, OLIG3, ONECUT1, ONECUT2, OTX1, OTX2, OVOL1, OVOL2, PARP12, PAWR, PAX2, PAX5, PAX6, PBX1, PBX2, PBX3, PBX4, PCBP3, PCBP4, PCGF6, PGR, PHB1, PHB2, PHF5A, PHOX2A, PHTF1, PKNOX2, PLAG1, PLAGL1, POU2F3, POU3F1, POU3F2, POU3F3, POU3F4, POU5F1, POU5F1B, POU6F1, POU6F2, PPARA, PRDM14, PRDM16, PREB, PROX1, PRRX1, PRRX2, PSPC1, PURG, RARG, RAX, RBPJ, RCOR3, REL, REST, RFX2, RFX3, RFX4, RFX5, RORB, RUNX1T1, RUNX2, RXRB, RXRG, SALL3, SALL4, SATB1, SCAPER, SCRT1, SETBP1, SIM1, SIM2, SIX3, SIX5, SIX6, SKIL, SKOR1, SMAD2, SMAD3, SMAD6, SMAD7, SMAD9, SMARCA1, SMARCA2, SMARCC2, SMARCD2, SMARCD3, SNAI1, SNAI2, SNAI3, SOX1, SOX10, SOX11, SOX15, SOX2, SOX21, SOX3, SOX4, SOX5, SOX6, SOX9, SP110, SP140, SP5, SP6, SP7, SP8, SP9, SPIB, ST18, STAT2, STAT5B, STAT6, TAX1BP3, TBX19, TCF15, TCF19, TCF24, TCF4, TCF7L1, TEAD3, TEAD4, TEF, TERF1, TET2, TFAM, TFAP2A, TFAP2C, TFB2M, TFCP2L1, TFDP1, TFDP2, TFE3, TFEB, TGIF1, TGIF2, THAP1, THAP2, THAP4, THRA, THRB, TOX, TOX3, TP73, TRPS1, TSC22D1, TSHZ1, TSHZ2, TSHZ3, TTF2, TUB, TUT4, UBTF, UNCX, UTF1, VAX1, VAX2, VDR, VENTX, VEZF1, VSX2, XBP1, YBX2, YBX3, YEATS4, ZBTB10, ZBTB16, ZBTB17, ZBTB18, ZBTB2, ZBTB22, ZBTB24, ZBTB26, ZBTB3, ZBTB37, ZBTB4, ZBTB41, ZBTB42, ZBTB44, ZBTB47, ZBTB5, ZBTB6, ZBTB7B, ZBTB7C, ZC3H10, ZC3H11A, ZC3H12A, ZC3H6, ZC3H8, ZEB1, ZEB2, ZFHX3, ZFHX4, ZFP1, ZFP14, ZFP2, ZFP30, ZFP37, ZFP42, ZFP57, ZFP64, ZFP90, ZHX1, ZHX2, ZHX3, ZIC1, ZIC2, ZIC3, ZIC4, ZIC5, ZKSCAN1, ZKSCAN3, ZMAT1, ZMAT4, ZNF101, ZNF112, ZNF114, ZNF117, ZNF121, ZNF124, ZNF132, ZNF134, ZNF135, ZNF143, ZNF146, ZNF148, ZNF155, ZNF165, ZNF177, ZNF184, ZNF19, ZNF195, ZNF202, ZNF211, ZNF214, ZNF219, ZNF224, ZNF225, ZNF226, ZNF232, ZNF234, ZNF239, ZNF248, ZNF25, ZNF250, ZNF264, ZNF266, ZNF267, ZNF28, ZNF280A, ZNF280D, ZNF281, ZNF285, ZNF287, ZNF292, ZNF296, ZNF316, ZNF329, ZNF333, ZNF334, ZNF337, ZNF343, ZNF35, ZNF354A, ZNF362, ZNF382, ZNF385A, ZNF385B, ZNF385C, ZNF385D, ZNF395, ZNF398, ZNF415, ZNF419, ZNF428, ZNF432, ZNF433, ZNF436, ZNF438, ZNF439, ZNF440, ZNF441, ZNF445, ZNF446, ZNF449, ZNF451, ZNF467, ZNF468, ZNF469, ZNF483, ZNF485, ZNF488, ZNF491, ZNF503, ZNF512, ZNF514, ZNF516, ZNF517, ZNF518B, ZNF519, ZNF521, ZNF529, ZNF536, ZNF546, ZNF552, ZNF555, ZNF558, ZNF559-ZNF177, ZNF566, ZNF568, ZNF57, ZNF571, ZNF579, ZNF580, ZNF584, ZNF585A, ZNF593, ZNF599, ZNF605, ZNF606, ZNF608, ZNF610, ZNF611, ZNF615, ZNF622, ZNF624, ZNF641, ZNF649, ZNF653, ZNF654, ZNF664, ZNF670, ZNF684, ZNF69, ZNF697, ZNF699, ZNF70, ZNF703, ZNF704, ZNF706, ZNF709, ZNF710, ZNF711, ZNF713, ZNF737, ZNF740, ZNF75D, ZNF761, ZNF763, ZNF765, ZNF770, ZNF774, ZNF780B, ZNF785, ZNF789, ZNF793, ZNF800, ZNF804A, ZNF808, ZNF813, ZNF83, ZNF836, ZNF84, ZNF843, ZNF845, ZNF846, ZNF853, ZNF860, ZNF875, ZNF878, ZNF879, ZNF880, ZNF90, ZNF91, ZSCAN1, ZSCAN10, ZSCAN18, ZSCAN2, ZSCAN20, ZSCAN23, ZSCAN26, ZSCAN9, ZUP1
